Paper: PMC8688313
Gene lists read by software from the paper's tables and supplementary files (Rummagene). Names were converted to human gene symbols, whatever the organism studied; row order is not kept.

Column: v1.xml-Table_1-Gene
Genes (21): GJB4 GJB7 GJC2 GJC1 GJA10 GJB3 GJB1 GJD3 GJA9 GJA5 GJB6 GJB2 GJD2 GJA8 GJD4 GJE1 GJB5 GJA1 GJC3 GJA3 GJA4
